Paper: PMC10234462
Source: Rummagene, which extracts columns of genes from supplementary tables. Genes are given as human symbols even where the study used another organism, and not in the table's order.

Column: hc9-7-e0164.nxml--Unnamed_0
Caption: of qPCR to mRNA extracted from the liver and postoperative intervention as described (schema **2**)  Cytokines, chemokines, and adhesion molecules fold change in livers from MVs to vehicle-treated mice following surgeriesCytokinesIL6TGF-βIL10ChemokinesCCL3CCL5CXCL10Adhesion moleculesICAM1ICAM2VCAM1
Genes (8): CCL3, CCL5, CXCL10, ICAM1, ICAM2, IL10, IL6, VCAM1

Column: hc9-7-e0164-s001.docx-0-Gene_Mouse
Caption: SUPPLEMENTARY MATERIAL
Genes (8): CCL3, CCL5, CXCL10, ICAM2, IL17F, IL18, IL6, TBP
